Paper: PMC11923548
Source: Rummagene, which extracts columns of genes from supplementary tables. Genes are given as human symbols even where the study used another organism, and not in the table's order.

Column: DataSheet1.docx-0-Target_gene
Genes (9): AKT1, ATM, CAT, FOXO1, GADD45A, IRS1, PIK3CB, ROS1, SOD2
